Gene lists read by software from the paper's tables and supplementary files (Rummagene). Names were converted to human gene symbols, whatever the organism studied; row order is not kept.

Genes (178): ACAA2, ACADM, ALG5, AMMECR1, ANKRD46, ANXA5, ANXA7, APEX2, ARFGAP2, ARHGAP1, ARHGDIA, ASTN2, ATMIN, ATP6V0E1, ATP6V1G1, B4GALT1, C1orf198, CAMSAP2, CCSAP, CD164, CDC42BPB, CDC42SE2, CDK2, CDK4, CDK6, CDK8, CERS2, CFL2, CLCN5, CMIP, CNOT6L, COL7A1, COMMD5, CPEB4, CREB3L2, CTDSP1, DBT, DCAF12, DCTN4, DCTN5, DDX3Y, DNAJC1, DOCK4, DPY19L1, DSC2, EEF1AKMT3, EFCAB14, EIF2AK4, ELOVL1, ENPP4, EPHA2, F11R, FAS, FBXO33, FCHO2, FKBP15, G3BP1, GALNT4, GATAD2A, GBP1, GGA2, GLTP, GNA13, GXYLT1, HDLBP, HMGB3, IQGAP1, ITPRID2, JAG1, KIAA0232, KIF3A, KIF3B, LAMC1, LATS2, LEPROT, LPCAT3, LRCH1, LRRC1, MAOB, MAP3K20, MAPRE1, MED21, MIGA1, MINDY2, MIPOL1, MOSMO, MPZL3, MYORG, NAB1, NEK6, NFYC, NRBP1, NXPE3, ONECUT2, OSBP, OTUD4, OXSR1, PCGF3, PDCD10, PDLIM5, PEA15, PGM2, PIDD1, PLIN3, PON2, PRRC1, PTBP2, PURA, QDPR, RAB11FIP2, RAB14, RAB18, RAB27A, RAB6A, RALA, RAP2C, RBM18, RBMS1, RDX, RHOG, RNFT2, RO60, ROCK1, RPIA, RRAGC, RRAS2, RRBP1, RWDD4, RXRA, SCAMP2, SDC1, SDE2, SEC23IP, SEC24C, SEC62, SERTAD3, SESN1, SESN2, SGMS2, SLC16A1, SLC17A5, SLC25A14, SLC31A1, SLC35F5, SLC41A2, SLC4A1AP, SLC4A7, SNAPC3, SNX29, SNX6, SOCS7, SPART, SYPL1, SZRD1, TAB2, TBC1D9B, TCF3, TIGAR, TM7SF3, TMBIM1, TMEM263, TMEM39A, TPRG1L, TSPAN8, TUBB6, UBA6, USP12, VTA1, WBP1L, WFS1, WSB2, ZBED1, ZCCHC10, ZDHHC16, ZFAND3, ZFYVE16, ZMAT3, ZSWIM5
Column: supp_gks759_nar-01409-2012-File009.xlsx-Sheet1-Unnamed_6
Caption: Supplementary Data

Paper: PMC3479204
